Gene lists read by software from the paper's tables and supplementary files (Rummagene). Names were converted to human gene symbols, whatever the organism studied; row order is not kept.

Genes (19): CALB1, CCK, CLDN1, CLDN2, CLDN4, CLDN5, HMOX2, IL18, IL6, NOS2, SLC15A1, SLC1A4, SLC2A1, SLC2A2, SLC30A1, SLC34A2, TAS1R1, TLR4, VDR
Column: main.nxml-Table_8-Genes

Genes (67): AHSA1, ATP1A1, B2M, CALB1, CCK, CLDN1, CLDN2, CLDN3, CLDN4, CLDN5, EIF4EBP1, FABP1, FABP2, FABP6, FFAR3, FFAR4, GAPDH, GHRL, GPX7, GUSB, HIF1A, HMOX2, HSPA4, IFNG, IL10, IL18, IL22, IL4, IL6, JAM3, LBR, MUC13, MUC2, NOS2, OCLN, PTGES, PYY, RPS6KB1, RPS7, SLC15A1, SLC1A1, SLC1A4, SLC2A1, SLC2A2, SLC2A5, SLC30A1, SLC34A2, SLC3A1, SLC5A1, SLC5A9, SLC6A19, SLC7A1, SLC7A2, SLC7A5, SLC7A6, SLC7A7, SLC7A9, SOD1, TAS1R1, TAS1R3, TBP, TJP1, TLR2, TLR4, VDR, XDH, YWHAZ
Column: mmc1.docx-0-Gene

Paper: PMC12663492
